Paper: PMC6116115
Gene lists read by software from the paper's tables and supplementary files (Rummagene). Names were converted to human gene symbols, whatever the organism studied; row order is not kept.

Column: genes-09-00390.nxml--Gene
Caption: processes and lipid-related genes selected from the results. The selected genes are shown in **Table 4**  Lipid-related genesACOX2ACAD10ADIPOQAGKALOX15ALDH3A2AGPAT9ALOX5ABHD3
Genes (5): LIG1, MCM3, RNASEH2B, MCM7, RFC1
